Paper: PMC11898273
Gene lists read by software from the paper's tables and supplementary files (Rummagene). Names were converted to human gene symbols, whatever the organism studied; row order is not kept.

Column: CB-006-D4CB00277F-s001.xlsx-Table_S2-Gene_Name
Genes (408): GRSF1, CNNM1, SOX21, ATP9B, PRR12, EPHA8, CRTAC1, ATXN7, NKX2-3, CCNL2, DMBX1, COPS6, COPS7A, CABLES1, FOXI3, PHOX2B, FOXB2, ATP6AP1, SKIDA1, RB1, ABHD17C, MMP24, GTPBP1, CCDC177, RGCC, PITX3, ZMIZ1, LAMC1, GLI2, RBFOX3, MNX1, CHD3, FAM9A, POU6F2, ZNF358, PTF1A, BTBD2, RBM23, SELENON, ZNF385D, TCERG1L, ZFTRAF1, RGMB, TDRP, MBNL1, PEG10, SPAG8, CHD4, OLIG2, KMT2A, DMRTA1, HDGFL1, HEY2, OXTR, NRG3, IRS4, HMX3, RNF19B, ELN, SGCB, TCF20, MTMR1, IRX4, ANKRD63, GATA6, ALKBH5, SH3RF1, MAP3K4, IRX5, FOXL2, FBRS, SP4, FBXO2, CALCR, KHSRP, TTC39C, RSBN1L, SOX3, TOX4, EGR2, MZT1, STUM, CKAP4, PDE10A, CREBZF, ID4, BARHL2, IER5L, HAND2, GBX1, PABPN1, PABPC3, NACC2, PBX3, CADM1, LCORL, SOX6, EIF3F, PRDM12, SPTLC2, TMEM158, NLK, KCNJ4, EMX2, WRNIP1, IPO9, POU3F3, GUCY1A2, NOVA2, ARID1A, FIZ1, UBE2Z, TLE3, SLC15A4, TBX3, POLGARF, FEV, ZNF653, KCNA7, JMY, MSI1, HCFC1, RUNX2, CASZ1, ZNF703, RBFOX2, ARMCX2, MYL1, STK39, ITPKA, FTCD, RPL4, SHCBP1L, ZBTB8B, ZNF804A, SMIM10L2B, KLHL11, NCOR1, SP3, DKK3, SP8, HOXD8, PAX2, SAP30, PRPF38B, GATA4, CCAR1, BARX1, IRX3, HIC1, ASXL2, COL27A1, GNAS, MBNL2, RBM15B, ZNF319, FOXD3, REPS2, FOXK1, SH3RF3, ARX, DGKI, TNFAIP2, GDF1, ZFY, TCFL5, BHLHE22, PEG3, FLII, FOXF2, SRRD, FOXO3B, HES5, PUM1, PASD1, DHX29, INCENP, ZSWIM6, BTBD7, ASCL1, FOXO1, SCAF8, SHOX2, HOXA11, SNTB1, IRX6, ZBTB7A, PTBP2, ZNF395, RTF1, PCLO, EN1, TRIM24, EOMES, ALMS1, NBEAL2, ZFP36L2, BHLHE41, SH2B1, PRDM8, CLASRP, IRS2, SCN2A, KCNQ5, PHF20L1, AMOT, NKX2-4, ASTN2, GMEB2, RBM4, NIPA1, PUM2, PBX1, UBR3, ZIC3, SP5, RBM24, ZNF503, CHD7, CASKIN1, PGS1, IRX2, ZNF598, CPEB3, INTS3, HAND1, CARM1, ASXL3, MAGEB2, CABP1, EPHA2, FBXL17, FOXD1, VPS51, TBL1XR1, HOXD13, PCDH8, GPX1, PRDM6, FAM8A1, NHS, C2orf72, NANOS1, IRX1, ARID1B, MTCL3, VSTM2B, RXRB, C11orf68, GSG1L, PHLPP1, SOX12, LHX2, SIX4, ZIC2, EVX2, USP11, FOXD2, DEAF1, SAMD1, RBM4B, PAX1, SMIM10L2A, FBXO41, MSANTD2, SRF, CHD5, ABTB3, ZFP91, CDK12, CDX2, SRRM1, RPL14, ONECUT2, CTNND2, ZNF335, SOX5, MSH3, TH, LHFPL3, RSF1, TUG1, HIPK2, KDM6A, SLC12A2, C16orf96, QDPR, BIRC6, TLE4, OTX1, TMEM64, POLE4, GLRX2, LEMD3, SNAP91, AARD, ZIC5, LONRF3, KDM1A, TMCC1, MEGF9, E2F3, GPATCH8, HOXD11, RNF169, ZC4H2, VAX1, SOX1, KCNA4, MINDY2, TBX2, EIF3J, PPP1R12C, CCDC85A, HOXA2, DACH1, RNF228, OTP, TXNDC5, ATRN, ZMIZ2, TSC22D1, TGFBR1, SNRPB, PABPC1, FOXQ1, THAP11, FOXE1, EFHD2, OTUD7A, MAZ, ZNF865, SPOCK1, EIF4E3, PPP1R15A, MLLT6, TMEM200C, UBR5, PTBP1, HOXA13, NKX6-1, PAX7, SETD1B, GDF11, TSC22D2, DMRTA2, EHMT2, KMT5A, POU4F1, GSX2, PBX2, PIAS1, POU3F1, C4orf54, CELF2, FOXC1, NUP214, ZFR, CXXC5, SACK1D, TMEM151B, SLC19A2, EPPK1, ZNF384, GSX1, TLE1, MTMR14, KLF2, SOX4, CDK13, MARCKS, TBL1X, FOXK2, RBM47, ZFHX3, MIDN, IFNGR2, SP9, MED14, ZNRF2, CHD9, HNRNPDL, VAT1, SCFD1, MAPK1, ABCB7, UNCX, JUND, PRPF40A, GPR88, IRF2BPL, CARNMT1, SOWAHA, BMP6, KCNN2, DAB2IP, PRKD1, MEX3C, TMEM121B, SRP14, SKOR1, BAG3, FAM177A1, CELSR3, ZNF787, ZFX, ARPC5L, PHLDA2
